Paper: PMC11004738
Source: Rummagene, which extracts columns of genes from supplementary tables. Genes are given as human symbols even where the study used another organism, and not in the table's order.

Column: main.nxml-Table_4-Nutritional_qualities_g_kg_DM
Genes (6): BAG6 C6orf47 CLIC1 GPANK1 MSH5 PRB3
